Source: Rummagene, which extracts columns of genes from supplementary tables. Genes are given as human symbols even where the study used another organism, and not in the table's order.

Genes (45): ABCA2, ADCY1, ADNP, AFF3, AFTPH, AGAP1, AGT, AHCYL1, AMER3, ANKRD17, ANKZF1, APOE, APPL1, ARCN1, ARHGEF12, ATF7IP, ATP2B1, BAALC, BMPR2, BTBD3, C2CD5, C5orf24, CALD1, CALM1, CALN1, CAMSAP2, CAMTA1, CAND1, CAPN2, CCDC88B, CCNG2, CD47, CDK17, CDS2, CERK, CFLAR, CHGB, CLOCK, CNKSR2, COPB2, CPD, CPLX3, CREB1, DCAF8, DDX17
Column: biol-2022-0622-sm5.pdf-0-Symbol
Caption: Supplementary Table 4

Genes (45): ATOSA, BLTP1, DOCK4, DYNC1H1, EEF2K, EFR3A, EIF4G2, EIF4G3, ENAH, EPB41L1, EPHA4, ERBIN, EXOC5, EXPH5, FAM107A, FAM13B, FAM169A, FASN, FAT2, FNBP4, FNIP1, FUT9, FYN, FZD3, GABRB3, GFPT1, GLS, GOLGA8A, GPBP1, GPR158, GUCY1A2, HECTD1, HIVEP2, HNRNPC, HNRNPH3, HUWE1, HYCC2, ICE1, INCENP, JARID2, JUN, KCND2, KDM3A, KIAA0232, MINDY2
Column: biol-2022-0622-sm5.pdf-1-DNM3
Caption: Supplementary Table 4

Genes (44): KIF5A, KIF5B, KLC1, KLC2, KLF12, KLF7, LENG8, LIN7C, LMTK2, LNPEP, LONRF2, LYST, MAPK1, MEF2A, MEGF8, MGAT5, MIA3, MLH3, MYCBP2, MYO6, NBEA, NCKAP1, NCOA6, NDRG2, NDRG3, NEUROD1, NISCH, NMNAT2, NOLC1, NR1D2, NR3C1, NREP, NSD1, NUMA1, OGFRL1, OPCML, PAGR1, PHRF1, PIK3R3, PKP4, PPP1R1B, PRKCB, PRKCE, PRPF8
Column: biol-2022-0622-sm5.pdf-2-KIF2A
Caption: Supplementary Table 4

Genes (46): HACD3, PPP4R3A, PRRT2, PTAR1, PTGDS, PTPN4, PUM2, PURA, PURB, QSER1, RAB11FIP4, RAB3GAP1, RAB6B, RABEP1, RANBP2, RAPGEF2, RBM12, RC3H2, RMND5A, ROCK2, RPL13, RPL19, RPL31, RPS3, RPS6, RPS8, RUSC2, RYR1, S100B, SBNO1, SCAMP1, SEL1L3, SENP6, SETD2, SETX, SHROOM3, SLC25A27, SLITRK4, SMG5, SMG7, SPG7, SPHKAP, SPTAN1, SPTBN5, SRRM3, SRSF11
Column: biol-2022-0622-sm5.pdf-3-PRR14L
Caption: Supplementary Table 4

Genes (43): KMT5B, SKIC3, SSH1, ST8SIA3, STXBP5L, SYN2, SYNJ1, TAOK1, TAX1BP1, TCF25, TEX2, TGOLN2, TLN2, TMEM170A, TMEM259, TP53BP1, TSC1, TSPYL2, TSPYL4, TTBK2, TULP4, UBE4B, UBP1, UBQLN1, UBTF, UGGT1, UNC80, USP7, WAC, YWHAG, ZBTB18, ZBTB41, ZDHHC2, ZFR, ZHX1, ZIC1, ZIC4, ZMYND11, ZNF106, ZNF148, ZNF483, ZNF507, ZNF91
Column: biol-2022-0622-sm5.pdf-4-SSFA2
Caption: Supplementary Table 4

Genes (23): C4orf17, CCDC172, CT45A1, CT45A2, CT45A6, FOXN1, GOLGA8F, GOLGA8G, HOXA10, HOXA11, KRTAP2-1, KRTAP2-2, KRTAP2-3, KRTAP2-4, LRRC24, OR1S1, OR1S2, OR8U3, PHOX2B, TRIML1, TRIML2, UGT2A1, USP17L30
Column: biol-2022-0622-sm3.pdf-0-Symbol
Caption: Supplementary Table 2

Genes (27): ADAM18, AGXT, CPN1, CSHL1, GAGE1, GAGE5, GAGE6, HOXB13, HSFX1, HSFX2, IL20, IL21, IL26, KRTAP1-4, OR2T34, OR2T35, OR4A47, OR51F2, OR8J1, OR8J3, SFTA2, SLC17A2, TEX28, TRIM49D2, TSPY1, TSPY2, TSPY8
Column: biol-2022-0622-sm3.pdf-1-DUX4L2
Caption: Supplementary Table 2

Genes (24): ATXN3L, DEFB130A, DEFB131A, ETDB, GPHRB, HTN3, INSL6, KRT33A, KRT33B, KRTAP10-2, KRTAP10-3, KRTAP10-6, KRTAP10-7, LEUTX, NXF2B, OR4L1, OR5J2, PDX1, REG1A, REG1B, SERPINB3, SERPINB5, SPATA16, TYR
Column: biol-2022-0622-sm3.pdf-2-OR51A2
Caption: Supplementary Table 2

Genes (26): CCL4L1, CCL4L2, CRYBA4, DEFA1, DEFA3, DEFA5, DEFA6, DMRT3, FCRL2, FCRL4, GSTA1, GSTA2, GSTA3, GSTA5, IL9R, MAGED4B, MC3R, OR51S1, PI3, PNMA6A, SPANXA1, SPANXA2, TAAR1, TAAR2, TSPY3, TSPY4
Column: biol-2022-0622-sm3.pdf-4-MIR3656
Caption: Supplementary Table 2

Genes (30): BPY2B, BPY2C, C16orf82, CCL11, CCL13, CCL14, CCL15, CCL18, CDY1, CGB8, CUZD1, DNTT, GAGE13, GAGE4, GAGE8, ISL1, KRT6A, KRT6B, MS4A5, MS4A8, MUCL1, OR52J3, OR5W2, PRR23A, RBMY1D, RBMY1J, RSPH10B, SCGB1D1, SCGB1D4, SERPINA9
Column: biol-2022-0622-sm3.pdf-6-MIR516B2
Caption: Supplementary Table 2

Genes (23): BPIFB2, BPIFB3, BPIFB4, BPIFB6, DEFB4A, DEFB4B, GML, GOLGA6D, HDGFL1, HOXD4, HOXD9, LCN1, OR1M1, PRAMEF18, PRAMEF19, PRR9, PTPN20, RNASE12, TMEM207, UGT2B10, UGT2B11, UGT2B15, USP17L21
Column: biol-2022-0622-sm3.pdf-8-ERCC-0009
Caption: Supplementary Table 2

Genes (26): CHCT1, CTAG1A, CTAG1B, DEFB107A, DEFB107B, GCOM1, KNCN, NUDT4B, OR10R2, OR2M7, OR2V1, OR5H14, OR5H15, OR7E24, PRAMEF10, PRAMEF11, PRAMEF12, PRAMEF13, PRAMEF14, PRAMEF15, PRAMEF17, PRSS2, SPANXD, SPANXN2, SPANXN4, SPANXN5
Column: biol-2022-0622-sm3.pdf-9-PRAMEF16
Caption: Supplementary Table 2

Genes (28): C11orf52, CST1, CST2, CST4, CST5, CST8, CST9, DYDC1, EDN2, FAM187B, FATE1, GSTT2B, HNRNPA1, IGFL1, KERA, KRTAP20-1, KRTAP20-2, KRTAP20-3, OPN1MW, OR10J5, OR6P1, OR8B12, PRAC2, SERPINB12, SERPINB13, SLC13A2, USP17L28, ZNRF4
Column: biol-2022-0622-sm3.pdf-10-RSPH10B2
Caption: Supplementary Table 2

Genes (23): CCL23, CSF2RA, DAZ1, DAZ3, DAZ4, EVX1, FDCSP, KRTAP19-3, KRTAP24-1, MAGEA2B, MYF5, MYF6, OR5T1, OR5T2, OR5T3, OR8U1, OR8U8, PPIAL4A, PPIAL4C, PPIAL4D, PPIAL4E, PPIAL4F, SPANXB1
Column: biol-2022-0622-sm3.pdf-11-MIR548AJ
Caption: Supplementary Table 2

Genes (23): HSPB3, INSL4, KRTAP25-1, KTI12, NBPF4, NBPF6, ONECUT3, OR2T11, OR4B1, OR5L1, OR5L2, OR7G1, OR7G2, OR7G3, OR8H1, OR8H2, OR8H3, OR9Q2, PLEKHS1, PRSS57, SCGB2A2, SPAG11A, TCF23
Column: biol-2022-0622-sm3.pdf-13-KRTAP21-2
Caption: Supplementary Table 2

Genes (23): C10orf120, DCAF8L2, FAM25G, GH2, IL36RN, LCE2A, LCE2B, LCE2C, LCE2D, MAGEA9B, MMP1, MMP7, OR1J2, OR2AP1, OR51F1, OR5AP2, PLGLB1, PLGLB2, POTEB, POTEC, POTEG, POTEM, USP17L5
Column: biol-2022-0622-sm3.pdf-15-FAM25C
Caption: Supplementary Table 2

Genes (24): ANXA8L1, CLPSL2, CXorf49B, FGF16, FTMT, KIR2DS4, KRTAP10-4, KRTAP10-5, KRTAP10-9, NANOGNB, OR11G2, OR5AC2, PPY, SPACA5B, SPANXN1, TFDP3, USP17L20, USP17L22, USP17L24, USP17L25, USP17L26, USP17L27, USP17L29, ZBED1
Column: biol-2022-0622-sm3.pdf-16-FLJ25328
Caption: Supplementary Table 2

Genes (26): ALKAL1, ANXA8, CASR, GUCA2B, HEPN1, HOXD10, IL37, KCNK16, KCNK18, KRTAP8-1, MMP10, NXF2, OPN1LW, OR10G3, OR10G7, OR10G8, OR8K1, OR8K3, PF4V1, PPP1R3A, SLX1B, SSX1, SSX2, SSX3, SSX4, SSX7
Column: biol-2022-0622-sm3.pdf-18-SLX1A
Caption: Supplementary Table 2

Genes (28): ACSM2B, AKR1C8, DEFB121, DEFB123, DEFB124, DEFB126, DEFB127, DEFB128, DEFB129, GPR174, HOXD12, IGF2BP1, IL17A, KRTAP9-1, KRTAP9-2, KRTAP9-3, KRTAP9-4, KRTAP9-8, KRTAP9-9, MAGEC2, NLRP13, NLRP7, OR4M1, OR5I1, SNX15, STOML3, TRIM64B, TRIM64C
Column: biol-2022-0622-sm3.pdf-19-SNORA17
Caption: Supplementary Table 2

Genes (24): AREG, ASMTL, CXorf51A, HOXB9, IRX4, KRTAP13-1, KRTAP13-3, KRTAP13-4, MRGPRX1, MRGPRX2, MS4A13, OR10T2, OR51A4, OR51A7, OR5A1, OR5A2, OR9K2, PASD1, PITX2, RPS17, TRIM73, TRIM74, WFDC11, WFDC12
Column: biol-2022-0622-sm3.pdf-20-NEUROD4
Caption: Supplementary Table 2

Genes (27): AMELY, CDY2B, CXorf49, DHRSX, GAGE7, HOXB5, HRG, KRTAP12-1, KRTAP12-2, KRTAP12-3, KRTAP12-4, KRTAP17-1, KRTAP4-1, KRTAP4-2, KRTAP4-3, KRTAP4-5, KRTAP4-6, KRTAP4-7, KRTAP4-9, OR4C46, OR4E2, OR4X1, OR4X2, OTOL1, PRSS21, RNASE9, UPK3BL1
Column: biol-2022-0622-sm3.pdf-21-HOXB1
Caption: Supplementary Table 2

Genes (23): FRG2C, HMX2, HMX3, KIR3DS1, LUZP4, MYL2, OR4D9, OR4P4, OR5AN1, OR5M10, OR5M11, PRAMEF1, PRAMEF2, PRAMEF4, PRAMEF5, PRAMEF6, PRAMEF7, PRAMEF8, PRAMEF9, SP8, TBXT, TP53TG3, VCY
Column: biol-2022-0622-sm3.pdf-23-S100A7A
Caption: Supplementary Table 2

Genes (24): ANKRD30B, ARL17B, ASMT, DEFB106A, DEFB106B, DEFB125, F8A2, F8A3, FSTL1, H3C14, INS, KRTAP4-11, KRTAP4-12, MS4A12, OR12D2, OR5AR1, OR8G5, PRAMEF20, PRAMEF22, PRLH, SERF1A, SERF1B, SPRR1A, SPRR1B
Column: biol-2022-0622-sm3.pdf-27-TTTY4C
Caption: Supplementary Table 2

Genes (26): CBLC, CCL24, CRCT1, DAZ2, FAM90A10, IL40, KIR2DL5A, KIR2DL5B, LCE4A, MAS1L, NEU2, OR4S1, OR4S2, OR51D1, OR5F1, OR5M3, PASD1, PPP4R3C, SULT1A3, SULT1A4, TCHHL1, TLX1, TNFSF11, TP53TG3B, TP53TG3C, VAMP7
Column: biol-2022-0622-sm3.pdf-28-HIST2H3A
Caption: Supplementary Table 2

Genes (31): AP1M2, ATP6V1G2, CDY1B, CT47A1, CT47A2, CT47A3, CT47A4, CT47A7, CT47A8, CT47A9, DMRTC1B, DSG3, ESX1, FAM156B, FAM236A, FETUB, FOXR2, LRRC52, MBD3L1, MBD3L2, MBD3L3, MBD3L4, MBD3L5, MEF2B, OPN1MW, OR2J2, PAX1, PRY, TCL1A, TCL1B, TIPE2
Column: biol-2022-0622-sm3.pdf-29-OLIG3
Caption: Supplementary Table 2

Genes (23): AADACL3, AADACL4, CABS1, CCL1, CCL7, CRISP1, CSH1, ELSPBP1, FOXI1, FOXI3, GJA10, OR10A3, OR10A6, OR1J4, OR2T27, OR2T29, OR4K1, OR4K2, OR4K5, OR6C65, OR6C68, OR6Y1, UMOD
Column: biol-2022-0622-sm3.pdf-30-LINC00353
Caption: Supplementary Table 2

Genes (25): CELA3A, CELA3B, KRTAP10-8, MAGEA1, MAGEA2, MAGEA3, MAGEA4, MAGEA6, MAGEA9, OR2A42, OR4K13, OR4K14, OR4K15, OR4K17, PPP1R2C, PRAC1, TENT5D, TEX13A, UGT1A1, UGT1A3, UGT1A4, UGT1A5, UGT1A8, UGT1A9, XAGE2
Column: biol-2022-0622-sm3.pdf-32-OR4C3
Caption: Supplementary Table 2

Genes (23): CD1B, CD1E, CD200R1L, CLC, DUX4, GAGE2C, GAGE2D, GAGE2E, H4C14, H4C15, IL22RA2, KRTAP27-1, OR2Z1, OR4F16, OR4F17, OR51G1, OR51G2, OR7A10, SERPINA11, SERPINA12, SPAM1, SPINK2, ZNG1E
Column: biol-2022-0622-sm3.pdf-33-MIR4435-2
Caption: Supplementary Table 2

Genes (14): CPXCR1, CT83, CXorf66, GIP, LCE1C, LCE1D, LCE1F, MAGEB10, MAGEB16, MAGEB18, OR5D18, SMN1, SMN2, VCY1B
Column: biol-2022-0622-sm3.pdf-34-MIR3913-1
Caption: Supplementary Table 2

Genes (22): AKAP17A, AKAP4, CETN1, CFHR1, CFHR2, CFHR3, CFHR4, CFHR5, CT47A5, CT47A6, FABP9, FAM47B, FFAR3, GJA9, GUCA1C, KRTAP10-1, P2RY8, PDILT, PIGY, RAET1L, RBMY1A1, TSSK2
Column: biol-2022-0622-sm3.pdf-37-LINC00303
Caption: Supplementary Table 2

Genes (38): ACTL8, ACTL9, ACTRT2, CDX4, EIF4A1, GAGE2A, GAGE2B, GRXCR1, GRXCR2, H2AB1, HYI, IL36A, IL36B, IL36G, KLHL38, NKX2-3, NKX2-6, OR2A1, OR2T3, OR4N2, OR4N5, OR5AS1, OR5H1, OR5H2, OR5H6, PRR20A, PRR20B, PRR20C, PRR20D, PRR20E, PRY2, RAB34, RAB4B, REG3A, REG3G, RHOXF2, RPS17, SPDYE2
Column: biol-2022-0622-sm3.pdf-38-MEF2BNB-
Caption: Supplementary Table 2

Genes (24): APOBEC3A, CRLF2, GGTLC1, GOLGA6L6, IDO2, KRTAP22-2, MAGEB1, MAGEB2, MAGEB4, MAGEB5, MAGEB6, OR2Y1, OR6C1, OR6C2, OR6C3, OR6C4, OR6C6, OR7C2, OR8D1, OR8D2, PYDC2, TRIM64, UGT2A2, UGT2A3
Column: biol-2022-0622-sm3.pdf-39-PLCXD1
Caption: Supplementary Table 2

Genes (26): BARX1, CLDN22, CSN2, CSN3, ENAM, FGFBP1, KPRP, KRTAP15-1, KRTAP6-1, KRTAP6-2, KRTAP6-3, MAGEA10, OOSP2, OR10K1, OR10K2, OR6S1, PGA3, PGA4, PGLYRP2, PGLYRP4, PRSS58, RGS21, TARM1, VCX3A, XAGE2, XAGE5
Column: biol-2022-0622-sm3.pdf-42-CCDC169-
Caption: Supplementary Table 2

Genes (31): AMY1A, AMY1B, AMY1C, C20orf141, CEACAM3, CEACAM7, CYP11B1, CYP11B2, FTHL17, H2AB2, H2AB3, KRT84, KRT85, LELP1, OR10P1, OR2T2, OR2T5, OR52R1, OR6N2, OR9G1, OR9G9, SPACA7, SPRR2A, SPRR2B, SPRR2E, SSX2B, TBC1D3C, TBC1D3F, TBC1D3H, TFF1, TFF2
Column: biol-2022-0622-sm3.pdf-45-IQCF4
Caption: Supplementary Table 2

Genes (30): AZGP1, BTN2A2, CSF3R, CT47A10, CT47A11, CT47A12, EPN3, GPX6, IFNA10, IGFBP3, INPP5D, KIF19, LAMC2, MT4, MUC4, NPC2, OR10H1, OR10H2, OR10H4, OR6N1, PSRC1, SAPCD1, SCRG1, SFTPA2, SLC7A13, SP140, SRPX2, STATH, UNC93A, VRK2
Column: biol-2022-0622-sm3.pdf-47-LINC00705
Caption: Supplementary Table 2

Genes (40): ARAP3, ARHGEF10, BTN3A1, C3, CAPG, CPLX3, DPYD, EML3, FCGR2A, FOXO1, GLRA2, GOLGA8A, GPHRB, LMAN1L, MAP1LC3B, MT3, MUC20, NECTIN1, PIEZO1, PLCD1, PLIN2, PNPLA7, PPP1R1B, PRAM1, RPS21, SELL, SLC11A1, SLC14A1, SLC43A1, SNAI2, STAG3, SYCP2L, TMEM80, TRAM2, TXNIP, TYROBP, USH1C, VEPH1, XKR8, ZNF28
Column: biol-2022-0622-sm3.pdf-48-BLOC1S1
Caption: Supplementary Table 2

Genes (39): ADGRA1, ADM, ANKRD34A, CCDC148, CDH23, CDKL3, COL16A1, COL9A1, CSPG4, DOCK8, FBXO45, FUOM, GCM2, GPR153, HCLS1, HK2, HLA-DQB1, IL10RA, IL11RA, IL15, IRAK3, ITGB4, KCNIP1, LGI4, LIG4, LMOD1, NDUFA2, NRARP, RGS1, RPL36, RPS6, RPS9, RTN4RL1, SF3B5, SHROOM3, SLC12A1, SLC3A1, SSC5D, VSIR
Column: biol-2022-0622-sm3.pdf-49-ENOSF1
Caption: Supplementary Table 2

Genes (44): ACP4, ALDH1L1, ANKZF1, BTNL9, CCDC88B, CDH8, CFP, CRYL1, CSF1R, EFCC1, ERBB2, ETFBKMT, EVA1C, FAM177B, FAM89A, FCGRT, GREB1L, H4C8, HMCN1, JAKMIP1, JUN, MS4A7, NISCH, NPEPL1, NREP, PFDN5, PGBD2, PLLP, PNPO, PRR15L, PTGDS, RASAL1, RPL35, RPS15A, RPS18, RPS7, RPS8, SCARA3, SCPEP1, SERPING1, SPATA2L, SPIN4, STON1, TAL1
Column: biol-2022-0622-sm3.pdf-50-PCDHB16
Caption: Supplementary Table 2

Genes (41): AASS, AGT, ANGPTL4, APOBEC3H, APOE, ATOH8, BAALC, CCDC89, CCKBR, CLEC7A, CREB3L2, CXCL16, DPYSL5, EPS8L2, FAU, FXYD1, GOLGA8B, GRB7, GRM5, HIF3A, LGALS3, MGAT2, MUC1, NATD1, NHLRC1, NLRP14, OGFRL1, OLFML2A, PHF11, PRKCB, RASD1, RPS14, SEMA7A, SH2D3C, SLC43A2, SPTBN5, STC1, SUPV3L1, TREM2, TTC9, WDR49
Column: biol-2022-0622-sm3.pdf-51-RPS12
Caption: Supplementary Table 2

Genes (39): C20orf202, CAP2, CEBPD, CHGB, COX7B, CYBC1, CYP4F11, DHRS3, DNAH17, DOCK4, DOK6, EEIG2, ETV6, GLIS1, GOLGA6L7, GPR180, HPN, IFI16, IFI27L2, INSRR, LAPTM5, LRRC2, NDRG2, NDUFA11, OXLD1, RGS4, RHOC, RPL27, RPS3, RTKN, S100A13, SELENOM, SPHKAP, TIGD2, TIMM10, TMEM144, TTF2, VWA5A, ZBTB22
Column: biol-2022-0622-sm3.pdf-52-RPL18A
Caption: Supplementary Table 2

Genes (40): ABCC4, ADARB2, APH1A, ARHGAP4, BMF, CFAP184, CHST11, CSRP1, DECR2, DEPDC7, DHRS4, EFNA5, FAM107A, FOXM1, GDF10, GLYCTK, GPR158, HACD1, IFT122, LIMS2, PDK4, PET100, PIK3IP1, PLSCR4, PRODH, RET, RNASE6, RNF125, RNF175, RPL18, RPL24, RYR1, S100B, SPDEF, SPTLC3, STK31, TMEM74, TRPT1, UBXN8, VSIG8
Column: biol-2022-0622-sm3.pdf-53-ALOX12P2
Caption: Supplementary Table 2

Genes (41): ADAM28, AMDHD1, APBB1IP, ARHGAP26, C1QB, C1RL, CALHM1, CFAP161, COMMD4, CREB3L4, CTSF, CYP27A1, F8A1, FPR3, KBTBD8, KRTAP5-2, LAIR1, LPXN, MDP1, MMAA, MNS1, PGBD4, PGCKA1, PVALB, RGS20, RHBDF2, RPL13A, SERPINB8, SLC16A7, SLC44A2, SNX9, SRGN, THAP1, TMEM170A, TSPAN1, UBE2QL1, ZDHHC12, ZFP36L1, ZNF229, ZNF365, ZNF853
Column: biol-2022-0622-sm3.pdf-54-FSD1L
Caption: Supplementary Table 2

Genes (38): ACADL, AGER, C16orf86, CASP3, CHST3, CLEC5A, CMTM8, COXFA4, ERBB3, FASN, GSTP1, HLA-DMB, HLA-DRA, IRF7, KATNAL2, LAMA2, LMBR1L, LPAR5, MAP3K6, MCRIP2, MGST1, NODAL, OPCML, PCDHGA3, PIH1D1, RASL10B, RASL11B, SLC25A33, SNRPD2, TAS2R50, TATDN3, TCF7L2, TEDDM1, TMEM219, TSPYL4, ZIC1, ZNF10, ZNF516
Column: biol-2022-0622-sm3.pdf-55-TUBA3D
Caption: Supplementary Table 2

Genes (40): AIF1, APOC1, ARPC4, C10orf105, C1orf54, CD74, CERCAM, CFAP58, CLDN18, ENPEP, ERBIN, GAA, GOLT1A, HLF, HNMT, HTR2B, KBTBD7, LMNB1, NOXRED1, PARP4, PDE4B, PIM1, PRKAR2B, PROCA1, PSAPL1, PZP, RABIF, RIN3, RPL9, RPS3A, RPS5, SAE1, SAP30, SPATA13, SURF1, SYT16, SYTL4, TRIM5, TRIQK, ZNF100
Column: biol-2022-0622-sm3.pdf-56-SP110
Caption: Supplementary Table 2

Genes (39): ASGR2, BTBD3, C19orf81, C20orf96, CCNA2, CNNM1, CNTN4, CPAMD8, EXTL1, FAM110A, GAP43, GNRH1, GPR22, IGDCC4, INCENP, ITGA7, KIF24, MUC5B, MYO7B, NPL, P2RX6, PCK2, PLCB2, PLEKHG1, PPP1R14D, QPCTL, RAMAC, RGN, RPL19, RPLP0, RPS19, SAMD10, SIGLEC8, SIGMAR1, SLC25A18, TP53AIP1, VSTM5, ZIC4, ZNF311
Column: biol-2022-0622-sm3.pdf-57-LOC10050
Caption: Supplementary Table 2

Genes (37): ACSS1, ADGRL4, AHCYL1, ATOSA, AXL, C19orf53, CARD14, COX5B, CSPG5, EPCAM, EPCIP, FAM162A, FAM3A, FOXJ1, GRAMD2B, GSN, GUCY1A2, HSBP1L1, KANK3, KHDRBS3, KLHL11, LRRC14, METTL22, METTL9, MRPL13, MT1E, MYRF, NCKAP1L, PDZK1, PGM5, REC114, RORC, SLC1A5, TMBIM1, TSPAN4, UXT, ZMPSTE24
Column: biol-2022-0622-sm3.pdf-58-LOXL4
Caption: Supplementary Table 2

Genes (36): C18orf32, CD209, CFAP221, CITED4, CRIPT, DHRS7B, DNPH1, EGFL7, FADS3, FAT4, GADD45A, HMGB3, IDUA, KIF17, LIMS1, LSM6, METTL13, MRE11, MTFP1, NDUFAF4, PANX1, PDE6C, PHKG1, PXDN, RPS25, RPS27A, SLC51B, TLCD1, TLR10, UPB1, UTS2, VWA3A, WNT7A, ZNF518B, ZNF525, ZSWIM4
Column: biol-2022-0622-sm3.pdf-59-RCC2
Caption: Supplementary Table 2

Genes (39): ACOX2, BTN3A3, C20orf203, CCT5, CD53, CDKL5, CENPQ, CFAP77, COL4A5, COL6A2, CSNK2B, DERA, EFEMP2, ENPP1, FCGR3A, GBP4, GPANK1, HSPBAP1, LRRC38, LRRC66, MAP3K1, MAP6D1, MASTL, MRPS28, NEIL2, PAGR1, RPL34, SKOR1, SLC32A1, SLC35F4, SPRING1, SSH1, STAB1, THBS3, TMEM52, URM1, VANGL2, VSIG4, ZNF155
Column: biol-2022-0622-sm3.pdf-60-CRIPAK
Caption: Supplementary Table 2

Genes (38): BARHL1, BRI3BP, BTG3, C1S, CENPU, CNTN6, COQ4, DCX, DENND3, EVI2B, GALT, ITIH3, IZUMO1R, LHX5, MIF4GD, MMP15, MT1X, MVP, NCF2, NFATC2, NUP43, PCDHGA1, PIK3R3, POLR2L, PTPRC, QRICH2, RGCC, RGS10, RPL31, RPP40, SCML1, SOX9, TRPM4, TSLIG3A, ZC3H12A, ZFHX4, ZNF821, ZNHIT1
Column: biol-2022-0622-sm3.pdf-61-C4orf32
Caption: Supplementary Table 2

Genes (37): ATP10D, BMPR2, CDADC1, CNTNAP5, COX6A2, COX6B2, CTDSP1, CYP4V2, GAREM2, GLS, GPR183, GRAMD1C, HILPDA, HLA-DMA, HSD17B11, IMMP2L, IRF3, ITGAX, KLF11, KRT31, MEIOC, MERTK, MPEG1, MSH4, NEBL, NEK7, P2RY1, RNASE4, RNF217, SHC4, SYNGR2, SYTL3, TACR1, TIMP4, TOMM6, TRMT6, ZNF547
Column: biol-2022-0622-sm3.pdf-62-KIAA2022
Caption: Supplementary Table 2

Genes (37): ACE, ACOT11, ANKRD50, ARHGEF26, ARSA, C2, CALHM5, CCDC157, DDRGK1, DNAH6, EXD3, HOPX, IQCN, KNSTRN, LIAT1, LRRC4, MRPL52, MYH15, NDRG1, PDE3A, PDIK1L, PSTPIP1, RASAL3, RBBP5, RNASEH2B, RNF149, RPS20, SH2D4A, SLC44A4, SMAD3, SYNPO2, SYNPR, TIMM8B, TNFRSF14, XRCC4, YWHAG, ZACN
Column: biol-2022-0622-sm3.pdf-63-PIM2
Caption: Supplementary Table 2

Genes (40): ADCY1, ADO, ANAPC15, CAND1, COQ2, DBI, DSG2, EIF4EBP1, EPB41L1, FAM161A, FAT2, FUT1, GFAP, GJB6, GPR18, H1-0, HEXA, HPDL, ITGA11, JUNB, KIF5A, LACTB2, MDFIC, NEUROD2, NRBP2, NUDT22, OLFM3, PABPC1L, PURB, RBM24, RPS26, SAT1, SLC27A4, SLC35E2B, SLC4A5, SLC8A3, TLR2, VKORC1L1, WDHD1, ZNF408
Column: biol-2022-0622-sm3.pdf-64-RAB3C
Caption: Supplementary Table 2

Genes (41): ADGRG1, AMER3, ANKRD7, C12orf57, CA14, CCDC14, CCDC92, CD14, DOCK5, EAF2, G0S2, GSAP, HEPACAM, HLA-DOA, HTR1F, IL5, KRABD1, LURAP1L, MLXIPL, MYOF, NCAN, NUPR1, PCDHGA5, PGAP4, PPA2, PROZ, PRPH2, PRTFDC1, PSD4, PSMG1, PTGES3L, RBM3, RBM43, RBMS1, RYBP, SMIM45, TMED7, TMIE, TOGARAM2, TTYH1, ZNF710
Column: biol-2022-0622-sm3.pdf-65-TNFRSF1B
Caption: Supplementary Table 2

Genes (35): AKAP13, ARHGAP30, ARRDC2, BOLA1, CHGA, CHST9, CMTM1, COL6A3, COTL1, CRISPLD2, DAXX, DDIT4, DENND2C, DMAC1, ENTPD3, FANCD2, GINS4, GLRA1, HSD17B8, HTRA1, INSM1, KCNT2, MRGPRD, NEUROD1, PLIN3, RPS29, SMTNL1, SYT13, TEK, TMEM121B, UBE2L6, UBTF, ZNF165, ZNF597, ZNF703
Column: biol-2022-0622-sm3.pdf-66-NDUFB7
Caption: Supplementary Table 2

Genes (38): ADAMTS4, ARHGDIB, CDK15, CIAO2B, CREB5, CYBB, CYGB, DCC, DUSP8, EPB41L2, EPHA10, ETFB, FIGN, GSTZ1, GYG2, HS3ST5, KIAA1217, KRABD5, KRTAP5-1, LMF1, LYSMD3, MRM1, NAV1, PAQR4, PKIG, PMP22, PPP4R4, SELENOK, SFRP4, SLC24A5, SLC5A12, SMIM11, TAF1A, TFPI, TMEM35B, UNC119, WDFY4, YKT6
Column: biol-2022-0622-sm3.pdf-67-TAS2R14
Caption: Supplementary Table 2

Genes (39): ADAM12, ARL4C, C1QC, CASP9, CD109, CLDN11, CNN3, CYP2A6, CYTH4, ENKD1, ERMAP, FAM221A, GRID2IP, GSTM2, HIC1, HNF1A, HSP90AA1, KCNMB3, KIRREL2, LRRC39, MPG, PDE6B, PGAP2, PHETA2, PTPN7, RNLS, SEMA3G, SLCO2B1, SOWAHA, SYCE1L, TFAP2A, TLR6, TMEM178A, TMEM51, TNFSF4, UCHL3, WDR19, ZAP70, ZNF774
Column: biol-2022-0622-sm3.pdf-68-SMARCD2
Caption: Supplementary Table 2

Genes (40): ARHGAP6, ARL11, CACNA1E, CBL, CHRNB1, DDX19B, DLEC1, DNAJA1, DNASE1L1, DNM3, ENTPD2, FABP7, FAM163B, KIF23, LGALS9, LIMD2, LNP1, MAFF, MAPK1, MINAR1, NHLRC4, NOMO3, NXPH4, PNPLA2, RACGAP1, RGL3, RGS12, RPS16, SEMA3B, SFRP2, SIGLEC7, SPAG1, SPATS2L, STXBP2, TADA1, TESC, TMEM42, TUBB2B, ZNF280B, ZNF280C
Column: biol-2022-0622-sm3.pdf-69-EAPP
Caption: Supplementary Table 2

Genes (40): ABHD4, ARMCX6, C5orf24, COL5A2, COL9A2, DHRS4L2, DYNLT2, ENHO, FSAF1, GRIA1, H2AC25, HES6, HS3ST1, HSPA4, JAZF1, LITAF, MAGT1, MORN1, MT2A, NDRG3, ONECUT1, PAPLN, PBLD, PBXIP1, PCDHB9, PIGG, PLXNA1, PSG4, RAB6B, RLIG1, RNF6, RS1, SELENOW, SERTAD3, SIRAL2, SLC18B1, SNAP47, SOX13, TIGD4, WDPCP
Column: biol-2022-0622-sm3.pdf-70-CUX2
Caption: Supplementary Table 2

Genes (40): ACSS3, ARHGAP15, CCDC24, CITED1, CLSPN, CYB561D2, CYP3A43, DAZAP1, FBP1, GLIPR2, LRRC19, LRRC56, MAGEC3, MKNK1, MS4A6A, MSTN, N4BP2L1, NCOA5, PCDHGA12, PLEKHG7, PLIN5, PLVAP, PSD3, RAP1GAP, RPL13, RPS28, S100A16, SLITRK4, SPAG5, SRSF11, STPG1, SYK, TLCD4, TOR4A, TRIM67, TSPYL6, TTC23L, ZBTB21, ZNF470, ZNF561
Column: biol-2022-0622-sm3.pdf-71-FLRT1
Caption: Supplementary Table 2

Genes (35): CALN1, CENATAC, CHAF1A, COL13A1, COL8A2, COXFA4L2, CPT1A, CST3, DSCAML1, EFR3A, ENDOG, FCGR3B, GDPD1, HLA-DRB1, INHA, INPPL1, KIAA0232, LYRM1, MRPL32, NKRF, NOS1AP, PCDHB12, PLTP, RADX, ROBO3, SLC35D2, SMIM13, SOCS2, SPG7, STXBP5L, TAP2, TGFBR3L, THEM5, TUBA1C, ZHX1
Column: biol-2022-0622-sm3.pdf-72-SREK1IP1
Caption: Supplementary Table 2

Genes (41): BRME1, C19orf73, CAPS2, CASQ1, CBLN3, CDS1, CNST, DUSP7, FGD4, GTF3C4, ITGAE, ITGB2, JMJD4, KLF16, KLHL25, MATCAP2, MICALL2, MYO15B, NENF, NTN5, PAPPA2, PCDHGA7, POGLUT1, RAB41, RNF150, RTBDN, SAMD11, SAPCD2, SEMA3C, SEZ6L, SLC45A4, ST8SIA4, STAT4, SYT4, TCF25, TIMCC, TMEM223, TMEM68, USF1, WASF2, ZNF571
Column: biol-2022-0622-sm3.pdf-73-DNHD1
Caption: Supplementary Table 2

Genes (38): ADAMTS1, ALDH1A2, AP1S3, CARD19, CATSPERZ, CCDC200, CD9, CERK, CRIP2, CTRL, CTU2, DIPK2B, DOCK10, EMB, GOLT1B, GORASP2, LINGO4, MRPS12, MZT2A, NKAIN2, OAT, PDE8A, PGGHG, PIGL, PPIH, RIPOR2, RTN4R, RXFP4, S100A9, SCGN, STK26, SULF1, TCF7, TEX9, TMA7, TMSB10, UNG, ZSWIM3
Column: biol-2022-0622-sm3.pdf-74-YPEL3
Caption: Supplementary Table 2

Genes (39): ABTB1, ALDH1A1, ATP4A, C1QA, CD300A, CFAP251, CH25H, CHST10, CLOCK, CMKLR1, COL9A3, CRACDL, DNASE1, EIF4E3, FAM13B, FEM1C, FMNL3, FTH1, GXYLT2, HBEGF, L3MBTL4, LST1, MTFR2, MTMR11, NOLC1, PDZD7, PXDC1, RASD2, RIDA, RNASE2, RPL37A, SCAND1, SLC6A6, SMC2, TEX2, TMEM127, TRO, TXLNB, USP46
Column: biol-2022-0622-sm3.pdf-75-CIRBP
Caption: Supplementary Table 2

Genes (41): ANKRD36B, AOC2, BCAN, CD58, CEP78, CFAP418, CLK4, CLXN, CTNNA3, DUSP10, DUSP3, EFCAB9, ELAVL1, ELFN2, FAM111A, FAM204A, FIBCD1, GABRA3, GAREM1, GINS3, HUS1, LAMTOR4, LIN7C, MAN2B1, MCM7, MIER3, MON1A, OPALIN, PARP12, PCDHGA8, PLXNA4, PON2, PRKCE, RREB1, SAMD9, SRRM3, TEC, TSC22D4, UQCRQ, URB2, ZFPL1
Column: biol-2022-0622-sm3.pdf-76-BCL11B
Caption: Supplementary Table 2

Genes (40): ABHD13, ACTR2, ADRB1, ARCN1, ATP5PO, BID, CLPB, CPNE9, DBH, EFNB1, FHOD3, FUT9, GABRE, GLIS3, KCTD21, LMO4, LUZP1, MGAT3, MORN2, PLAAT3, PYGO1, RHEBL1, RIGI, RIN2, RPL10, RPS15, SIAH2, SIRPB2, SLC7A4, SMAGP, SPP1, SUCLG2, TCP1, THBS4, TSGA10, TTC33, UQCRH, WRN, ZMYND10, ZNF184
Column: biol-2022-0622-sm3.pdf-77-HIST1H4B
Caption: Supplementary Table 2

Genes (36): APOD, ARMCX2, CFAP210, COL20A1, DMAC2L, DNAI1, FGFRL1, FZD10, HOOK1, HSPB8, IFITM3, KIF15, MAN2C1, NDP, NPRL3, NR4A3, PCDHGA6, PHF13, PLOD2, PNMA8A, RPL17, RPL27A, SFMBT1, SLC17A7, SLC8A1, SNX33, SORCS3, ST3GAL6, SYT6, TATDN2, TULP4, UVSSA, WNT7B, ZBTB18, ZCCHC10, ZNF81
Column: biol-2022-0622-sm3.pdf-78-PURA
Caption: Supplementary Table 2

Genes (37): ABO, ADI1, ALG8, BLOC1S3, BTN1A1, CD86, DCXR, EHHADH, FAM153A, FAM186A, FEM1B, FLNC, FTL, JARID2, LDHD, LENG8, MESP1, MFSD8, MRPL4, MXRA5, NIP7, NTAQ1, PALD1, PLAAT1, PLCH2, RPLP2, SCIN, SLC16A8, SMCO4, SYNDIG1L, TCP11L2, TMEM258, TMT1A, VCAM1, ZCCHC24, ZFAND6, ZNF784
Column: biol-2022-0622-sm3.pdf-79-ENTPD3-A
Caption: Supplementary Table 2

Genes (35): ADAMTS9, ADGRL2, ALPL, ANGPTL7, C1QL1, CABLES1, CALCA, CCNG2, CRYBG3, DNAJC1, DSEL, DUS2, FXYD7, GRIP2, LYSET, MCM5, MYO5C, NAIF1, NALF2, NKX2-2, NUDT10, PADI2, POP1, RAB11FIP1, RPF2, RPL26, S100A6, SIX5, SPDYA, STOML1, THAP2, UNC5CL, UTP14C, ZNF286A, ZNF567
Column: biol-2022-0622-sm3.pdf-80-MIR575
Caption: Supplementary Table 2

Genes (39): APOBEC2, BDH2, BEND5, C10orf88, CAMTA1, CCDC22, EQTN, FBXO33, FGF2, GSTK1, HTR5A, LIMK2, LIPC, LRP5, LRRN4, MAPK6, MYCL, MYL6B, NIPAL1, NRG1, PCDHB2, PCP4, PGAM2, PICK1, PVRIG, PXDNL, RAB25, RNF126, RPL14, SNX16, SOCS6, SP140L, TEDC2, TMEM259, TRAF5, UNKL, WDR25, WDR81, ZBED8L
Column: biol-2022-0622-sm3.pdf-81-PLEKHH2
Caption: Supplementary Table 2

Genes (37): ATMIN, ATP11A, ATP1A1, CAT, CBLN1, CLMN, FOXE1, FRRS1L, GABARAP, GABPB1, GABRB3, IGDCC3, KCNS2, KLF12, KLHDC9, KLRG1, LAT2, NAP1L3, NEUROD6, NGB, OVGP1, P3H1, PECAM1, PLXNB3, RPL35A, SDK1, SIGIRR, SPARC, STAP2, STIP1, SULT1A2, SWI5, SYN2, TK2, TMEM35A, VPS25, ZNF534
Column: biol-2022-0622-sm3.pdf-82-LYRM5
Caption: Supplementary Table 2

Genes (38): AQP9, ARL6IP5, BCOR, BEAN1, BRCA2, CACNG8, CAPS, COL23A1, CSNK2A2, DNAH1, EPDR1, ERVV-1, F10, HACD3, HOMER1, KCTD15, KLHL35, LHX4, MEIS3, METTL5, MRPL23, NRROS, PCDHB10, PLAG1, PRLR, PRSS55, PUS1, PVALEF, RPL41, SASH3, SGK2, SUN2, TM4SF18, TVP23B, WIF1, ZBTB8A, ZNF256, ZSCAN20
Column: biol-2022-0622-sm3.pdf-83-SLAIN2
Caption: Supplementary Table 2

Genes (41): ABCA10, ADAMTSL3, CCDC180, CCDC183, CCNB3, CDK6, CEP152, CLEC4E, CMTM5, CSNK1E, CTSL, DDX59, DENND2D, DOCK2, EIF4G2, EIF4G3, EIF5A2, IL5RA, KCNJ16, KCTD10, KDM3A, LRCH2, MANSC1, NRL, PACS1, PLET1, PRKCD, RXRA, SC5D, SDC4, SEPHS1, SLC6A11, STAT5A, TBXAS1, TFAP4, TP53BP1, TXNDC16, YOD1, ZFP36L2, ZNF185, ZNF524
Column: biol-2022-0622-sm3.pdf-84-SORCS1
Caption: Supplementary Table 2

Genes (36): ABCG2, AGAP5, ANGPT1, ANXA4, ARSD, ASB16, BMP1, CC2D2B, CCDC28A, CDKN2AIP, CHST2, CPM, CROCC, GPR63, HSF2BP, IL20RA, LACC1, LPL, LRRC17, MTPAP, NCKIPSD, OMD, PELO, RAB28, RFX4, RPS11, SLC12A3, SLC26A3, SLC7A9, TEKT3, TSPYL2, YWHAQ, ZBTB6, ZMAT5, ZNF180, ZNF257
Column: biol-2022-0622-sm3.pdf-85-SCAMP1
Caption: Supplementary Table 2

Genes (41): ARL9, BAG5, CASP10, CHTF18, CLMP, CMTM6, CNN2, DCAF4, DCDC2, DPH1, ENKUR, EOMES, ERI3, F8, FAM171A2, FAM186B, FAM229A, FBXW10, FERRY3, MAP7, MR1, MRPL19, NFATC2IP, NIT1, NLRX1, OCLN, OR6A2, PIK3AP1, POPDC2, PPP4C, PRR35, SERHL2, SLC29A3, SMTN, ST3GAL2, ST6GAL1, THSD1, TMEM278, ZDHHC2, ZNF148, ZNF333
Column: biol-2022-0622-sm3.pdf-86-GBA
Caption: Supplementary Table 2

Genes (42): ALDOC, ARC, ATOX1, BTF3L4, CALD1, CLYBL, CREB1, CRK, DNAAF19, EPHA4, FAM228A, FBLN2, FBXL19, GPCPD1, HBP1, HMGN3, HTRA2, LDAF1, MGST3, NARF, NLRP3, NOL6, NPTXR, NR1D2, OARD1, OGFOD3, PCP2, PIP4K2A, RAD21L1, REM2, RPL26L1, RPSA, SGCA, SLC22A13, SSR3, SYT9, TMEM61, TP53INP1, TSNARE1, ZBTB16, ZFP36, ZIM2
Column: biol-2022-0622-sm3.pdf-87-CDK5R2
Caption: Supplementary Table 2

Genes (40): AKR1C3, BCDIN3D, BMP4, BTK, C1orf198, CLEC2L, COL4A4, CORO1A, DUSP11, ECE2, EFHD1, ENTPD8, FAAH, FAAH2, FBXO28, FOLH1, GADD45G, HEXD, IFT20, INA, ITGA8, KRAS, LEMD1, MRPL35, NAPB, NMNAT2, PGAP3, PHB2, POP4, PPCDC, PPM1J, PSPH, RAB39B, RPL29, RTL6, STIM2, TAS2R19, UBE2C, UBQLN1, VWC2
Column: biol-2022-0622-sm3.pdf-88-NUDT12
Caption: Supplementary Table 2

Genes (40): ACAN, AFTPH, APLF, BTBD19, CCDC146, CDC26, CDKN1A, CELF6, CHST5, CSF1, CXCL12, DCPS, FBXO10, FOSL1, GJB4, GJC1, HMOX1, IGFBPL1, L3HYPDH, LAMTOR3, LRRC1, METTL15, MMP16, NTSR2, PALMD, PCDHA1, PCOLCE, RWDD2B, TAGLN, TANK, TBC1D32, TNFRSF1A, TRIM55, TTLL11, TUBB6, UBL5, VAMP8, VWF, ZNF556, ZNF704
Column: biol-2022-0622-sm3.pdf-89-LOC10050
Caption: Supplementary Table 2

Genes (44): ABCA9, ADHFE1, ANGPTL2, APRT, BCL11A, BORCS6, C1orf226, C2CD2, CEP72, COL11A1, CXCL17, DHRS13, EGLN3, EPHX2, GEM, IRF2, KLC2, MAL, MAP2K4, MSX2, NCK2, NDUFAF1, NECAP2, PDE6A, PDLIM4, PKLR, PKP4, PRH2, PRKD3, PSENEN, RAB11FIP2, RBIS, RHOQ, SCN2B, SERPINI2, SFT2D2, SLC22A7, SLC37A2, SNCG, SNX7, SORCS2, WAC, YBX3, ZNF76
Column: biol-2022-0622-sm3.pdf-90-UBE2G1
Caption: Supplementary Table 2

Genes (43): AGBL2, ANKRD17, ARFGAP3, C21orf58, C2CD4A, CAPN2, CIART, DNAH12, ENPP6, EPHA8, ERCC1, EVPL, EXTL3, FIS1, FSTL3, GALNT6, GPLD1, HMGCL, IER3IP1, KLHL28, LRTM1, LTB, MRM2, NCOA6, NELFE, NFATC1, NSUN7, PI16, PPP1R14C, PTPN13, R3HDM4, RAB23, SIGLEC10, SLC16A12, SNRK, SOCS4, STK32C, TAF13, TMEM129, TMEM63A, VMA22, YPEL1, ZNF121
Column: biol-2022-0622-sm3.pdf-91-HEY2
Caption: Supplementary Table 2

Genes (34): B3GALT6, CSNK1A1L, EFNA3, GALNT15, GLI4, HAPLN2, KCNJ6, KIF11, MAP7D3, MCEE, METTL26, MROH9, MSR1, MYC, NPHS1, PLD4, POLD4, PPP1R3B, PRDM16, RUNX1, SET, SLC39A4, SLC7A14, SPATC1, SYT12, TAF5L, TLR5, UBE2E2, UGCG, VPS37D, XRCC3, ZNF14, ZNF614, ZNF74
Column: biol-2022-0622-sm3.pdf-92-ZNF625
Caption: Supplementary Table 2

Genes (40): ABCA6, ABCA8, ACSL4, ADGRD1, ALDH2, ART3, ATG4A, BMAL2, CDHR5, COLQ, DALRD3, DEFB1, DUSP16, GSS, HHIP, ICOSLG, IFT27, MAU2, MCTS2, MMP19, MRPL11, MT1M, PACRGL, PCDHAC2, PRTG, PSMB10, RHOU, RIT2, RUNDC1, SPCS1, SUPT4H1, TBC1D7, TDRD9, TSHR, TTC12, TXN, UGGT1, ZNF239, ZNF583, ZNF880
Column: biol-2022-0622-sm3.pdf-93-FAM86A
Caption: Supplementary Table 2

Genes (41): ADGRB2, ANAPC11, ARL5A, ARMC12, ARMCX5, C21orf91, CDKN1C, DCAF8, DRICH1, DYNC1H1, FKBP3, FRMD4B, FZD8, GABRG1, GPR34, GPRIN2, IL33, KCND2, MACROD1, MINDY1, MKS1, MLPH, NECAB1, NOD2, NT5DC2, NUCB2, OLIG2, PRR11, PRRC1, PSME1, SHANK2, SLC25A45, SNRNP70, SPTY2D1, STMN4, SYTL2, TAF12, TAS2R13, TMEM117, ZNF430, ZNF75A
Column: biol-2022-0622-sm3.pdf-94-ZNF296
Caption: Supplementary Table 2

Genes (38): ABHD15, ACOT7, ACTR3, ALDH4A1, APPL2, ARL2BP, BAIAP2L2, BTG2, C15orf40, CLK1, COA3, DBN1, DDX1, FBXO5, FKBP5, GMFG, GNMT, GPS1, KLHL42, LIX1L, LY6G5C, MRPL33, MRPS18B, PRXL2A, QSER1, RPL32, RSPO4, SAP30BP, SEM1, SLC25A51, SPATA6, SPTSSB, SRA1, SYNC, THG1L, TMEM134, UBQLN4, ZNF287
Column: biol-2022-0622-sm3.pdf-95-PROSER1
Caption: Supplementary Table 2

Genes (42): ACSM5, ARHGAP18, ARL15, BEST1, CES4A, CGGBP1, COMTD1, COPB2, CPB2, FAM178B, FBN1, GCNA, GLCCI1, GMPR, GPD2, GTPBP1, H4C1, IMPG2, ITPRID2, KBTBD4, LAS1L, LONRF2, MAGEE2, MRPL41, NLGN1, NOTCH4, OR10A5, PGRMC1, PJA1, PRELID2, RAB11FIP4, RB1, SLC35F3, SLITRK3, SYNPO, TLN2, TMEM179, TPM2, TRIM11, TRIP10, TTLL12, UQCC5
Column: biol-2022-0622-sm3.pdf-96-PHRF1
Caption: Supplementary Table 2

Paper: PMC10290283 (part 1 of 7)
